Source: Rummagene, which extracts columns of genes from supplementary tables. Genes are given as human symbols even where the study used another organism, and not in the table's order.

Genes (98): ADCYAP1 ADHFE1 ADRB3 ALDH2 APOA4 APOBEC1 APOBR ARHGEF7 ATP6V0A2 AVPI1 BDH2 BICC1 BMP10 BRCA2 C2 C3AR1 CAV2 CBX2 CCL22 CD164L2 CD84 CD8A CDC7 CDX2 CHRNB2 CLK1 COL5A2 COX18 COX8A CUTC CXCL10 CYC1 DPY19L2 DSG2 DSG4 ELAVL3 EXOC4 EXOC8 FAM111A FAM81A FGA GHSR GLP1R GTF2H1 HLA-DQB2 HOXD4 IFNA21 IFNLR1 IL4 IQGAP2 IRAK2 LARP4B LEMD2 LPCAT1 MEGF11 MEN1 MLKL MRPL51 NME7 NR3C2 NUDT2 ODC1 OR2C1 OTOA P3H2 PAFAH1B1 PCBP4 PCYOX1 PGAM2 POU4F3 PPY PROS1 PRPS1 PTPA PYCR3 RAB9A RND1 SCNN1B SEC23IP SERPINF1 SFXN2 SLC66A3 SLC7A9 SON SWAP70 SYK TALDO1 TBX2 TCF4 TDG TRIM27 TRIM54 TULP1 UNCX WDR81 YES1 ZBTB4 ZNF827
Column: EMS117977-supplement-Supplementary_Data2.xlsx-6235_preselected_GeneSets-Unnamed_573
Caption: run the final BubbleMap analysis, we used a total of 24 selected gene sets (**Supplementary Data 2**)

Genes (102): ABCB8 ADAMTSL2 AHSA1 ARHGEF37 ATOH1 CABP7 CALM3 CCL23 CCL8 CD19 CDC20 CDK5 CHAF1A CHD6 CHGA CLDN14 COX14 CYP27A1 CYP7A1 DLGAP2 DNAJA3 DYNC1I1 ELAVL4 EMID1 ENDOD1 EPB41 FGR FLOT1 FLOT2 FOXN3 GDAP1L1 GIPC2 H2AC25 H4C9 HACD2 HM13 HSPD1 ICAM1 IFNA4 KCNH5 LAMP1 LAMP3 LPCAT2 MEMO1 MRRF MSN MTPN MUSK MYO15A NELL2 NMU NUDC NUMA1 OR3A1 P3H3 PAPLN PDLIM2 PPA2 PRKAA2 PRMT1 PSMD9 PTDSS1 PTK2 PTPN21 PTPN6 QSOX1 RBM43 RNASE2 ROMO1 RPAP1 SELENOI SLC39A13 SLC66A1 SLC6A9 SNRNP70 SNRPF SPAG9 SYTL1 SYTL4 TAS1R1 TBC1D31 TEF TFB2M TGIF1 THBS1 TIMM8A TLR1 TMEM33 TNF TNKS TNRC6A TP53INP1 TUBA4A TXNDC12 UBR1 UHRF1 UNC93B1 UQCRQ VANGL2 VPS37A WBP1 ZIC1
Column: EMS117977-supplement-Supplementary_Data2.xlsx-6235_preselected_GeneSets-Unnamed_574
Caption: run the final BubbleMap analysis, we used a total of 24 selected gene sets (**Supplementary Data 2**)

Genes (102): A2M ACTR1A ACTR2 AFF3 AP1G2 APOBEC1 APOBEC3F APOH ARHGAP1 ARL6IP4 ATP1B2 ATP5MC1 ATP6V0C ATXN1L AXL B3GNT3 BLOC1S1 CABP4 CCL20 CCL28 CERKL CLCN3 CPM CRH CRIM1 CYBA DAPK3 DCX DDX5 DEPTOR DVL2 EDC3 EFHD1 ERCC2 EXOSC2 FZR1 GDF15 GNPTAB GRINA GSPT1 HLA-G HPSE2 IDS IFNA5 IGFBP6 IL17F IL23A KLHL10 KRTAP3-1 LOX LPCAT4 MAFB MAP3K1 MOCS3 NDUFB3 NDUFS6 NDUFS7 NLRC5 NPFFR1 NR4A3 NUMBL OR3A2 OXR1 PAM16 PDE2A PGS1 PI4K2B PLEKHG1 POLR3D PRKCA PRXL2B PSMB8 RAD21 RHOT2 RNF24 RNMT ROPN1L SAP130 SELENOW SGMS1 SNX21 SOST SRF TK2 TMEM214 TNK2 TOGARAM1 TOM1L1 TOMM40L TOMM5 TOMM7 TTPA U2AF2 UQCRB VAT1 VCAM1 XDH ZBTB5 ZBTB7A ZC3H12B ZIC3 ZNF48
Column: EMS117977-supplement-Supplementary_Data2.xlsx-6235_preselected_GeneSets-Unnamed_575
Caption: run the final BubbleMap analysis, we used a total of 24 selected gene sets (**Supplementary Data 2**)

Genes (102): ABAT ABCB6 ADGRA2 ANGPTL8 ANTXR2 ANXA1 AQP9 ASB2 BCAP29 CABP5 CABP7 CCL24 CD36 CGAS CIBAR2 CNR2 CPNE7 CREBZF CTSL CYC1 DOCK1 DR1 EGFLAM FCER1G FHDC1 FOXA2 GCLM GIT1 GPER1 GUCY1A1 HLX HPCAL1 HPDL IFIT5 IFNA6 IL1R1 IL20RB IL23A IQSEC1 ITGA2B KDM3A LIME1 LOXL1 LRFN1 MAP4K3 MYBPC2 NMNAT2 NONO NR2E1 OR2A4 OXT PDE1A PDLIM2 PDPK1 PFKFB2 PIK3R1 PITPNM2 PKD2 PLA2G4C PLIN1 POU4F1 PPIC PPM1B PRKCG PRLR PSMA5 PTTG2 RAB14 RAB31 RAB38 RASA3 RBM4 RDH10 RPE65 RPL23A SALL1 SCGB1A1 SGMS2 SH3BGRL SLC4A9 SLX4 SRR SSR4 STOM SULT4A1 SUMO1 TBC1D5 TFRC TGFB3 TMEM190 TMEM229B TOGARAM1 TSPAN6 TUBA1C TUBA3C UBR7 UQCRHL VCAN VDR VIPAS39 ZFPM1 ZNF771
Column: EMS117977-supplement-Supplementary_Data2.xlsx-6235_preselected_GeneSets-Unnamed_576
Caption: run the final BubbleMap analysis, we used a total of 24 selected gene sets (**Supplementary Data 2**)

Genes (102): ABCC4 AKIRIN2 AQP2 ARRB1 ATP5MC1 BABAM1 CALCA CBFA2T2 CCZ1B CDK5 CENPK CLTCL1 CLU CRH CTNNA2 DAB1 DLG1 DOLK EDA EHD3 EMSY ERCC2 ETF1 FAM131B FGA GABPB2 GATA6 GHRL GNL3L GORASP2 GPER1 GPRC5B H4C2 HAX1 HHLA2 IDO2 IDS IFNA7 IGF2R IGFBP2 KCNB1 KIRREL2 KLRC1 LMO1 LOC728392 LOXL2 LRIG3 MECP2 MMP16 MOAP1 MPP4 NAALADL2 NCDN NOX1 NSDHL OCSTAMP ODC1 OXTR PALB2 PCDHB7 PCYOX1 PDGFB PITPNM1 PLCL2 PLN PMAIP1 POLD1 POMGNT2 PPP1CA PRLR PRR14 PTHLH PTK6 RBBP4 SAMD9L SHC1 SHPK SIGLEC14 SKI SKP1 SNTG1 SP4 SPATA2L SRSF1 STK35 STX3 TACC2 TBC1D5 TFB1M TFDP1 TMEM87B TOP1MT TTC39C TTL UBE2L3 VAMP3 VTI1A VTN WDR20 ZNF174 ZNF668 ZSCAN21
Column: EMS117977-supplement-Supplementary_Data2.xlsx-6235_preselected_GeneSets-Unnamed_577
Caption: run the final BubbleMap analysis, we used a total of 24 selected gene sets (**Supplementary Data 2**)

Genes (100): AATF ACAD9 ADA ALDH4A1 ANAPC15 ARID1A ARMCX2 ARRDC2 ASB7 BAHD1 CCDC43 CCK CCL27 CDH6 CEBPA CEBPB CHAT CLDN3 CTDNEP1 DENND5A DEPDC1B DET1 DNMT3A EIF3L EZR FLT3 FN1 FNDC3B FOXP3 GABARAPL2 GPR63 HGFAC HKDC1 HLA-B HMGCS2 HSD17B11 ICOS IFNA8 IL21 IL33 ITPKC KCNE1 KLHL32 KLRC4-KLRK1 KRT36 KRT8 LAMTOR5 LGALSL LOXL3 LRMDA MAP4K5 MAPK8IP1 MCM4 MED13 MED30 MICU2 MSN NFATC4 NIBAN1 NPPA OR10H4 P2RY1 PAFAH1B2 PDIA4 PF4V1 PGRMC1 PIK3R4 PLXNB2 PPA1 PROB1 PSEN1 PTPRN2 RAP1GDS1 RASSF2 RNGTT ROS1 RUNX1T1 SDC4 SLC12A4 SLC12A7 SLC16A1 SLC9A7 SLCO1C1 SMPDL3B STT3B STXBP6 SYNGR3 SYNGR4 TAF8 TGFB1I1 THNSL1 TLR1 TMEM87A TMEM97 TMPRSS3 TRIM44 TSC22D3 ULK4 VNN1 WWC1
Column: EMS117977-supplement-Supplementary_Data2.xlsx-6235_preselected_GeneSets-Unnamed_578
Caption: run the final BubbleMap analysis, we used a total of 24 selected gene sets (**Supplementary Data 2**)

Genes (102): ALAS1 ALDH16A1 AOC3 AP1S1 ARAP1 ARRB2 ATP6V0D2 ATP6V1A BST2 C16orf78 CA11 CACNG2 CAMP CD79B CENPV CHRM1 CMTM4 COPG2 COX6A1 CPS1 CRP CRX CSRP2 CTSB DCBLD2 DRC10 EIF3J ENPEP EPS15L1 ERO1B EXOSC4 FHL5 FLT3LG FOXP1 FXYD1 GAB2 GAPDH GGT5 GPD1 GPR162 GSK3B GSTT1 HDAC6 HLA-E HMGA2 HOXC4 HOXD8 HTR3B IFNB1 IFT25 IRF2 IRF4 ITGAV KLHL22 KNG1 LOXL4 LRP1 LRP2 MT4 MTMR14 NDST1 NDUFA11 NPFFR2 P2RY2 PIK3AP1 PLS1 POLR2E POU3F2 PRDM13 PRLR PRODH PRR3 PSMF1 PTPRN QTRT2 RAB1A RNF31 RPS19 RTF1 RTN1 SCAND1 SEMA4C SERPINB2 SLC24A1 SLC25A5 SNAP23 SOX4 SPACA9 STARD7 SULF1 SUSD4 THRA TK1 TMEM160 TMEM181 TNFRSF11B TRIAP1 TXNIP VPS41 WDR1 ZFHX4 ZMYM6
Column: EMS117977-supplement-Supplementary_Data2.xlsx-6235_preselected_GeneSets-Unnamed_579
Caption: run the final BubbleMap analysis, we used a total of 24 selected gene sets (**Supplementary Data 2**)

Genes (102): ABCB6 ACSBG1 ADAM8 APOBEC3D ARHGAP12 ATG13 AZU1 BUB3 CADM3 CARS2 CD80 CD83 CDNF CIRBP CLEC16A CLEC2D CLEC3B COX11 CTSD CYB5R1 EMD EPO FBXL20 FBXO5 FFAR2 FUBP1 GFRA1 GHRHR GNB1 GNG11 GP2 GPATCH11 GPC4 HBEGF HEPHL1 HNRNPK IFNA7 IFNE IGSF1 IRAK1 ITIH3 KCNAB1 KCNT1 L1CAM LPA LRRC18 MAFG MAP7 MAPK8IP3 MIF MRPL15 MT3 NCOA2 NFIB NKD1 OASL OR56A3 P2RY4 PACS1 PCDH9 PGAP2 PGRMC2 PKM PMPCB PNPT1 POLR2E PRDM12 PROCR PROX1 PSMD11 PSME3 PUM2 RAC1 RAC2 RANBP3L RBPJL ROCK2 RPS20 RXYLT1 SERTAD1 SFXN2 SHMT1 SLC12A5 SLC25A12 SNX18 SPCS1 SPON2 SRSF4 STEAP1B SUN1 SUPT5H TAFA1 TECPR2 TMEM158 TOMM22 TUBG2 TYMS UNC5A WDR46 XRCC5 ZBTB7A ZNF609
Column: EMS117977-supplement-Supplementary_Data2.xlsx-6235_preselected_GeneSets-Unnamed_580
Caption: run the final BubbleMap analysis, we used a total of 24 selected gene sets (**Supplementary Data 2**)

Genes (100): AKR7L ALDH1A2 AP1M2 APOA2 ARMCX2 ATP6AP1 BCAS3 BDNF BMF BOK C2CD2L CACNB1 CCDC88B CCL21 CD247 CIRBP CLU CNN1 COX6B2 CTSF DOCK7 ECI1 EME1 EME2 FGFR1OP2 FOXL2 GATA6 GIT1 GLI1 GRIN2C GRN HYAL1 IFI35 IFNG IGBP1 IRAK1 JUNB LPAR3 LPCAT3 LRRC25 MAP2 MAPK14 MASP1 MLXIP MRPS7 MRTFA MUC15 MYCL MYL5 NDUFA1 NFE2L2 NLGN4Y NLN NUP85 ORMDL3 P2RY6 PACSIN2 PFN2 POC1A POLR3A PPP1CA PRR5 PTPN22 RASA2 ROBO4 RPL27 RPS15 RRAGB SARM1 SBNO2 SCAMP5 SEC13 SERPING1 SERPINI2 SLC11A2 SLC7A2 SMG6 SORL1 SPATA6 SRSF2 STAMBPL1 STIM2 STK31 SYN2 SYNPO2 TAPBPL TARS3 TBX3 TMEM126B TMEM179 TMEM62 TPI1 TRIM22 TRIP12 UNK UQCRC1 USP18 VEGFA ZMYM2 ZNRD2
Column: EMS117977-supplement-Supplementary_Data2.xlsx-6235_preselected_GeneSets-Unnamed_581
Caption: run the final BubbleMap analysis, we used a total of 24 selected gene sets (**Supplementary Data 2**)

Genes (100): AASS ACOT13 ACVR1C ACVR2A ALOX15 ALX4 AP3B1 ASPA BCL6 BUD13 C21orf91 C3orf52 CALU CCL5 CDK4 CDKL3 CFD CHERP CHRNA1 CKLF COPA COQ2 CRB1 DDX1 DNAJA4 DPYSL3 DRC7 DVL1 ENO2 EPS15 FLRT3 GAB2 GLP2R GOLGA5 GPC4 HAMP HCCS HDDC2 HLA-DMA HNRNPF HOMER1 HTR2C IFNK ISCU ISG15 KCND2 KLF6 L3MBTL3 LGR6 LRRC63 M6PR MASP2 MELTF MGAT4A MRPS16 MSX1 NALCN NFIX NPTX2 NSRP1 P2RY11 PAFAH1B3 PARP10 PDCD5 PDE1B PDE5A PDX1 PKD1 PLEKHA7 PRLR PRR16 PRRG4 PYCR1 RAB25 RASGRP1 SCUBE1 SET SLC3A1 SLC6A6 SMCP SOX1 SPARC SPON2 SPRED1 STEAP4 STX3 TECPR1 TFEC TLR2 TMEM203 TMEM245 TMEM70 TNRC6B TRIQK TRMT61B TUSC3 UQCRFS1 VAMP2 WDR45 WIPF1
Column: EMS117977-supplement-Supplementary_Data2.xlsx-6235_preselected_GeneSets-Unnamed_582
Caption: run the final BubbleMap analysis, we used a total of 24 selected gene sets (**Supplementary Data 2**)

Genes (100): ADA AHSG ALDH5A1 ALKBH2 ANK2 ANKRD49 AP1G2 ARHGAP4 BCAR1 BCL2 BMP2 CCL21 CELA3A CHID1 CITED2 CMTM3 CNR1 CX3CR1 CYB561 DCHS1 DMBT1 DPP6 DPYSL2 DSG2 DUOXA1 ECHS1 EHD3 EIF2B1 FGF16 GABBR1 GPD1 HK1 HPCA HPSE2 ID3 IFNW1 ILF3 KAT7 KCNA1 KMT2A KMT2E LAT2 LGALS9 LRRK2 MEP1A MFAP1 MYBPC3 MYCT1 NAGPA NARS2 NME1 NOP16 OMA1 OPHN1 OR4X1 OR8U8 PARP1 PDZK1IP1 PGAP2 PHF8 PLA2G2A PLPP1 PML PNPO PNPT1 PPOX PRNP PROK2 PRPF31 PRSS21 PSMD2 PVR QSER1 RBPMS ROBO3 RPS18 S100A2 SCGB1A1 SLC22A23 SLC2A4 SLC9A7 SNN SNX33 SRSF9 SSC4D STX4 TBL3 TNIP1 TRIT1 TRMU TSPOAP1 TTC12 TVP23A TXNIP UNC93B1 VBP1 XPO7 XRCC4 ZMIZ2 ZNF236
Column: EMS117977-supplement-Supplementary_Data2.xlsx-6235_preselected_GeneSets-Unnamed_583
Caption: run the final BubbleMap analysis, we used a total of 24 selected gene sets (**Supplementary Data 2**)

Genes (100): AGR2 AGXT AIM2 ALKBH1 ANTXR2 ATF2 ATP6V1D BUB3 CDK12 CHRNA7 CLIP3 COPA COTL1 DDX10 DEPTOR DMTN DNM2 DOK7 DSTYK ERGIC1 FBXO9 FGF10 FN1 FXR1 GAPDH GATC GCNT1 GNG3 GPR161 HSF4 IGF1 INPP5D JMJD7-PLA2G4B LGI2 LGMN LST1 MAP3K5 MATN3 MCTP2 MEP1B MFSD6L MRPS11 MSRB2 MTF2 MTREX MYL2 NAA38 NCALD NEDD4L NEGR1 NLRC5 NOD1 NRAP NT5C NUP98 OGDH OR7G2 OR8U9 P4HA1 PAK6 PANK2 PCBP1 PHF20L1 PISD POFUT1 POLRMT PPP1R7 PRDX5 PRSS8 PSMC1 PTK2B RAB14 RAP1GAP2 RARB RETNLB RNF31 SECISBP2L SELENOO SELENOP SHPK SINHCAF SLAMF1 SLC2A4 SLC31A1 SLC38A3 SLC9A8 SLITRK6 SNX4 SP9 STIM2 STK38 THRAP3 TMBIM6 TMTC2 TNIP1 TRIM23 TSC1 TTC9B TUBE1 UBE2H
Column: EMS117977-supplement-Supplementary_Data2.xlsx-6235_preselected_GeneSets-Unnamed_584
Caption: run the final BubbleMap analysis, we used a total of 24 selected gene sets (**Supplementary Data 2**)

Genes (98): ABCG1 ABCG8 ABL1 ANP32B ANPEP AP4S1 AQP6 ARMH4 ARPC3 ATG7 ATOH8 ATR ATXN1 ATXN3 BLK BOK CACNA1A CASP8 CCDC191 CCNB2 CD86 CEP19 CLXN CNOT9 COL6A3 CRACR2A DCX DDIT4 EBP EIF2B2 ELAVL2 FADS6 FOS GABPB2 GABRG2 GATA3 HAS3 HDAC6 HIP1R HTR2C IGF2 IL4 KBTBD12 KLF12 LDHAL6B LDLR LIMK1 LRRK2 LTB MAN1C1 MBP MGST3 MMP1 MRPS25 MSRB1 MXD4 MYL10 MYL3 MYO1C NAPSA NF2 OPN1SW OR9G9 PALM2AKAP2 PGF PHF7 PIK3R1 PNPLA7 PPY PRTN3 RACK1 RBM4 RPL19 RPN2 RPS4X RRAGB SASS6 SDC4 SEMA7A SHMT2 SLC12A8 SLC6A4 SMAD4 SNRPA1 STXBP1 TGFBR1 THBD TMEM107 TMOD1 TRIP13 TRPC1 UBE2B UQCC1 VSX2 XPO1 XPO5 ZFAND6 ZFP36L1
Column: EMS117977-supplement-Supplementary_Data2.xlsx-6235_preselected_GeneSets-Unnamed_585
Caption: run the final BubbleMap analysis, we used a total of 24 selected gene sets (**Supplementary Data 2**)

Genes (99): ACIN1 ACSL3 AKAP4 ALS2 AP4B1 ARFGAP2 ARHGAP19 ARHGEF4 ASS1 ATP6V1A AURKA BCL2L1 C1orf52 C6orf62 CACNB3 CAMK2G CCDC14 CCL20 CCPG1 CDK13 CHCHD6 CRIM1 CYTH1 DDX60 DGKI DRD3 DUSP12 DUSP14 FAT2 FBLIM1 FBXO7 FLOT2 FXYD5 FYN GATA2 GGA2 HDAC4 HMGA2 HTATIP2 IDH3A IFT80 IHH IL1RN IL34 IRGM KRT35 KRTAP5-9 LY75 MAOB MMP10 MRPS30 MSC NIPBL NRIP3 NTF3 OLIG2 OR5D13 P2RY12 P2RY8 PCSK6 PF4 PGAP6 PHKA2 PLA2G12B PLA2G2A PLCG2 PLPPR4 PPIB PPP1R18 PREX2 PRLR PRR16 PRX PSMB10 PTCH1 RAF1 RBM12 REEP2 RHOA RIPK1 RNF216 SDSL SH3BP5 SIDT1 SIX3 SLC16A5 SLN SNX18 SOX2 SOX9 THRA TMC1 TNNC2 TPRG1 TPT1 TRAF6 TWIST1 UCHL3 UNC45B
Column: EMS117977-supplement-Supplementary_Data2.xlsx-6235_preselected_GeneSets-Unnamed_586
Caption: run the final BubbleMap analysis, we used a total of 24 selected gene sets (**Supplementary Data 2**)

Genes (96): ALPK1 ANO1 ARHGEF3 AXL B2M BCAN BPI C4B CACNB4 CASKIN1 CCK CDO1 CHD3 CHRM5 COPS2 COX5A CPA2 CPB1 CPLX1 CTRB1 DEF8 DLC1 DNAAF2 DNMT1 EEF2K ELAPOR1 EPS8 ERGIC3 ESRRA FEZ1 FH FOXRED1 GNAQ HCCS HEBP2 HR IFNA17 IL10 IRAK1 IRF5 JAG1 KCNMA1 KCNT1 KHDRBS1 KIF15 KLRK1 KRT28 LAGE3 LRP2 LYST MCFD2 MMP11 MOB3C MRPL53 MVP MYL1 MYO1E NCKIPSD NDFIP1 NELL2 NLGN3 NPC1 NRP1 PARL PLXNB1 POLL POLR3D PRXL2C PTGFR PTPRO R3HCC1L R3HDM1 RBP4 RFTN1 RPL7 SDCBP SEPSECS SGIP1 SIRT1 SIX5 SLC17A7 SLC66A2 SLC7A8 SLK SSU72 SYT12 TFAP2D TGFBR2 TLR9 UBE2F USP30 VAV3 VPS39 YOD1 ZFC3H1 ZMYM4
Column: EMS117977-supplement-Supplementary_Data2.xlsx-6235_preselected_GeneSets-Unnamed_587
Caption: run the final BubbleMap analysis, we used a total of 24 selected gene sets (**Supplementary Data 2**)

Genes (100): ACOT2 ADGRA2 ADM ANO3 ARID1A B2M BBC3 BCL2L11 CASP2 CBFB CBX7 CCL3 CDKN2D CHST12 CLEC3A DDHD2 DHH DKC1 DLG1 EMILIN2 EPB41L4B EYA1 FADS2 FOXJ2 GLA H3-3A HAS2 HGF HK3 HLA-F HSPB6 IL11 IL20RB IL27RA ITGB8 JAK2 KCNK1 KCNK4 LAMTOR5 LIN28B LRRC41 LSM4 LYZL4 MANBA MAP3K15 MEGF10 MEX3B MMP12 MRFAP1L1 MRPL21 MRPL34 MRPS5 MYH2 NAIP NBL1 NTHL1 NUP153 OLFM4 OR5D14 OSBP P4HA2 PCF11 PCK1 PCSK5 PITPNC1 PLPP2 PRDX4 PRKCI PROSER2 PSAP PSPH RABEP1 RAP1A RBM11 RGS20 RNF103 ROBO4 RRAD RUNX1 SCAMP2 SEC24B SH3GLB1 SLAMF1 SLC12A4 SNX7 STRN STX18 TBXA2R TDRD1 TIMM21 TMED10 TMEM74 TMEM81 TSPAN3 USF1 VASH1 VEGFC XRCC5 ZNF175 ZNF746
Column: EMS117977-supplement-Supplementary_Data2.xlsx-6235_preselected_GeneSets-Unnamed_588
Caption: run the final BubbleMap analysis, we used a total of 24 selected gene sets (**Supplementary Data 2**)

Genes (99): ABCA1 ACIN1 ALDH2 ALDH6A1 AP2A1 ARL6IP1 ATP6V0D1 BDKRB2 C2CD5 C2orf69 CAPN3 CASP2 CCL8 CD24 CD46 CEP68 CHRNB2 CLCF1 CNOT4 COL11A1 COL24A1 CUL5 CXCL1 DCLRE1A DHX29 DNAAF1 DNM2 DSCAM EGFL7 ELOVL6 ETFA FAU FKBP15 FOXRED2 FUCA1 GGTLC2 GPX7 H2BC21 HAPLN3 HEBP1 HES7 HIVEP3 HMOX2 HSBP1 IFIT1 IFNA1 IL12A LGSN LMO2 MAFF MAP7 MASP2 MCL1 MED26 MLLT11 MMP13 MRPL40 MSN MTM1 MTOR NAGA NDUFB11 NKX2-6 NPR3 NR1H3 NUP54 OR11H2 P2RX2 P4HB PACSIN2 PANK1 PANK2 PCBP1 PSMB2 PSMD8 PTGDS RALBP1 RAN RPS6KA3 SCUBE3 SELENOV SERPINF2 SIT1 SLC25A6 SLC6A9 SLCO4A1 SMAD7 SORT1 SOX4 SPHK1 SPRYD4 STOML2 TACR1 TNFSF13 TSPAN32 TXLNG VDAC3 ZC2HC1A ZNF655
Column: EMS117977-supplement-Supplementary_Data2.xlsx-6235_preselected_GeneSets-Unnamed_589
Caption: run the final BubbleMap analysis, we used a total of 24 selected gene sets (**Supplementary Data 2**)

Genes (98): ABCD4 ABCF2 AFF4 ALOX15B APH1A ARL4A ATP1B1 BRAF BRCC3 BTLA CASR CAVIN2 CBX1 CCR6 CD40 CEP120 CFL2 CORO1B CPQ CXCR4 DGCR2 DMD DNAJC9 DOC2A EDN1 EMB ENPP1 FAM53B FARS2 FBLN1 FCRLA FILIP1 FRAT1 GIPR GRK2 HCST HIPK3 HNRNPA2B1 HRC HROB HYAL2 IL12B IL17A INSR IRF1 ITGA9 JAG1 KRAS LARGE1 LCK LLPH MAMDC2 MMP14 MMP2 MROH1 MSH5 MSH6 NCBP2 NDUFA1 NDUFS1 NR6A1 NT5C1A OR6C75 PCDH11Y PCNT PDE11A PDHX PHPT1 PLAT PLP1 PRKAR2A PRXL2B PTGES PTGIR RBPJ RENBP RLN2 RRM2 SF3B6 SH2B3 SH3BP5L SLC38A4 SLCO1B1 SNCA SPICE1 STYK1 TEC TIMP2 TLL1 TMEM175 TP53 TUBB4B UBE2F UQCRB VAX1 VPS29 WFDC1 WWC1
Column: EMS117977-supplement-Supplementary_Data2.xlsx-6235_preselected_GeneSets-Unnamed_590
Caption: run the final BubbleMap analysis, we used a total of 24 selected gene sets (**Supplementary Data 2**)

Genes (97): ACBD5 ADAM8 AGO1 AKAP7 ALDOC APOA4 ARHGAP6 ARID1B ARID4A ARSG ASB14 ATP5MGL B3GAT2 C1QTNF12 C1orf210 CARHSP1 CCDC117 CHML CHRNE COCH COMMD3 CYTL1 DEFB105B DNAJC11 DPYSL2 DPYSL3 DUSP9 ELMOD2 FGF17 GCGR GLI2 GPR119 GPR162 GTF2E2 H3C4 HAMP HGF HLA-DOB HLA-DQB1 HMGB1 HOXC4 IL13 IL7R IRF8 ISCA1 KL KLHL21 LCE2D LINS1 MANEAL MAP3K20 MAPK11 MAPK8 MCU MED6 MMP15 MVP NEGR1 NLGN4X PAGR1 PCDHB3 PCNA PKD2 PLAC8 PLEKHF2 PLXNC1 POLH PRDX4 PRKD2 PRLH PRR5 PTGER4 PTPRCAP RASAL2 RASSF1 RTN4 SCNN1G SDC4 SLC25A36 SLC25A40 SLC9A1 SNRNP70 SUMF1 TIMM10 TOP1 TSHZ1 TTC3 TUBB3 TXN2 UBE2A UBE2W UBE4B USE1 USP4 VPS25 VSTM2L ZZEF1
Column: EMS117977-supplement-Supplementary_Data2.xlsx-6235_preselected_GeneSets-Unnamed_591
Caption: run the final BubbleMap analysis, we used a total of 24 selected gene sets (**Supplementary Data 2**)

Genes (99): ACKR5 ANK1 ARHGAP35 ARL4A ASPHD1 BSN CCDC121 CCL13 CCRL2 CD1C CD55 CDKN2A CLIP1 COA3 COQ3 CREB5 CROT CTSV DDIT3 DGKD DLG5 DOCK8 DUSP18 EIF3A ELP2 ESAM FAR1 FAS FOXC2 FRMPD1 FZD5 GAL GATA2 GJA10 GNA11 GRIA4 IDH3G IDI1 IFT56 IL15 IL6 IL6R IRS4 ITPRIPL2 KCTD11 KEAP1 KIRREL2 KLHL13 LAMP5 LBX1 LDOC1 LSM2 MAP1B MAP2K6 MIDEAS MMP16 MSH6 MYT1 NUP93 OPTN PALB2 PCDHB12 PDGFB PHKG1 PHLPP2 PIF1 PIP5K1B PODN PPP1R10 PTPRS QKI RBPJ RHBDL2 RPL13A RPL22 RPL37A RPL39 RPN1 SBF2 SCAMP2 SHC1 SLC25A12 SLC31A1 SLC44A5 SNAP29 SOCS5 SOX9 SRP9 STAT3 STC1 STX18 SYT1 SYT3 TMEM14C TRMT5 TSPAN32 UBA1 UCHL5 USP1
Column: EMS117977-supplement-Supplementary_Data2.xlsx-6235_preselected_GeneSets-Unnamed_592
Caption: run the final BubbleMap analysis, we used a total of 24 selected gene sets (**Supplementary Data 2**)

Genes (96): ACAD8 ACOX1 ADIPOQ ANK2 APPL2 ARF5 ASB16 ATCAY ATG14 ATG3 BRCA1 C8orf33 CAB39 CASP7 CCDC3 CCNC CDH2 CEBPD CH25H CITED2 COBLL1 COX7C DBH DBI DEFB116 DEPDC4 DIO1 EARS2 ENO1 FAM222B FBXL19 FCHO2 FOXG1 FSHB GABRE GABRG1 GAS6 GFRA1 GRM3 H3-3A HIP1 HRH4 IFNA21 IFNLR1 IL16 IQCK JADE1 KAT2B MAPK11 MEIS1 MGARP MMP17 MX2 MYL2 NCAM2 NINJ2 OPN3 PCDH8 PDHA1 PDLIM2 PFKP PIP4K2B PPP2R5E PRKCG PTGES2 PUM1 R3HDM4 RPS24 RXFP3 SHANK2 SHISA3 SHROOM2 SLC25A23 SLC28A3 SLC2A4 SLC3A1 SOX15 SPC25 SPPL2A SSTR4 TACR1 TLK2 TLR9 TNFRSF14 TOMM40 TRIP13 UBN1 UMOD VAMP2 VTI1A XPO4 ZBTB32 ZCRB1 ZFPM1 ZNF189 ZNF593
Column: EMS117977-supplement-Supplementary_Data2.xlsx-6235_preselected_GeneSets-Unnamed_593
Caption: run the final BubbleMap analysis, we used a total of 24 selected gene sets (**Supplementary Data 2**)

Genes (98): ADCY9 AGO1 AKAP12 AKT1 ALG1 ANAPC10 AOC2 AP4M1 ARHGEF4 B2M BCL2L15 C8A CASP4 CCDC6 CCK CCNJL CDC37 CLDN14 CMTM6 COG5 COPG2 CREB1 DAPK3 DBR1 DHFR DNASE2B DPCD DQX1 ELAVL2 EPS8 FKBP14 FLNA GDPD2 GEMIN6 GGT1 GJD4 HEPH HLA-G HMG20A HNRNPUL1 HS3ST5 IFIT2 IL10RA IL17A IL36B INS IRAK1 KCNQ5 LMOD3 LYN MARCKS MICAL1 MIP MMP19 MTHFD1 MYL3 NREP OR2M4 PCDHGB3 PDE1A PDHA1 PEDS1-UBE2V1 PHTF1 PHYHD1 PIGF PKP1 PPP1R16B PPP3CB PRR16 PSIP1 PSME2 PTPRN2 RAB33B RAD54L RFX5 RHBDD3 RPL9 RSAD2 SCOC SDHB SEMA3C SEZ6L SLC25A26 SOCS5 SPEF1 STEAP4 SYBU TM6SF1 TMCO1 TMEM109 TNFAIP1 TUBA1A UGP2 WNT6 YWHAZ ZFYVE28 ZNF276 ZNRF1
Column: EMS117977-supplement-Supplementary_Data2.xlsx-6235_preselected_GeneSets-Unnamed_594
Caption: run the final BubbleMap analysis, we used a total of 24 selected gene sets (**Supplementary Data 2**)

Genes (97): ACAD11 ADORA1 AIF1 AK4 AP5M1 ARF4 ATPAF1 ATPSCKMT BDNF BHLHA15 BIRC3 BPI C1QTNF1 CD79A CHCHD3 CHST14 CLDN11 CLDND1 CLTRN COL27A1 CPQ CRAMP1 DDX3X DDX56 DPAGT1 DRD3 EARS2 EGFLAM ELAVL4 ELOVL4 FASN FCER1G FCGBP FCN2 FECH GPR162 GPR50 GSK3B GSR GSTT4 HADHA HLA-DRB3 HOXA2 HOXD12 HPGD IL17B ISOC1 ITGA6 JUNB KIF11 KRT5 KRTCAP2 LANCL1 LBR LSM5 MAPK3 MARCKSL1 MET MICB MMP2 MTAP MYO6 NCS1 NMBR NR0B2 NXNL1 OR10V1 P3H1 P3H2 PAK2 PDE2A PHB1 PHTF2 PICK1 PKD1L3 PLAU PLD6 PMEPA1 PNOC RAB3D RABEP1 RBBP6 RGS11 RHBG RMND5A SEMA7A SP8 SPRED1 STK4 STX17 SUPT4H1 TAB3 UBE2S UBQLN4 USP8 ZBTB2 ZC3H3
Column: EMS117977-supplement-Supplementary_Data2.xlsx-6235_preselected_GeneSets-Unnamed_595
Caption: run the final BubbleMap analysis, we used a total of 24 selected gene sets (**Supplementary Data 2**)

Genes (93): ABHD2 ADCK1 AHR ALMS1 ATP6V1B1 ATP7A BDH1 BLOC1S2 BRCA1 CA2 CACNB2 CLTC CNBP CRK DACH2 DCAF11 DPEP1 ELAPOR1 EPCAM ETV3 EVA1C FEZF2 FGF20 FOSL1 FZD9 GAB2 GALNT10 GIT2 GNG8 GOSR2 GRIN1 HLA-DQB2 HOXA3 HS1BP3 IFIH1 IL15 IL17C IL1RAPL2 KCND2 KIR2DS1 KLK6 L3MBTL1 LAMA2 LGALS9 LYN MAFB MMP20 MPV17 MRPL23 MRPL54 NKIRAS2 NPAS3 NPY NUP133 PALS1 PAQR6 PNPT1 POLR2J PPARA PPBP PPID PRKCE PTPRK RABGAP1L RAI1 RASSF2 RDH5 RFC4 RPP30 RPUSD1 RXFP3 SERPINB5 SGK1 SINHCAF SLC27A2 SLC7A5 SMAGP SMARCD3 SPART SPAST SPDYE1 TLL2 TRMT10C TRPM8 TSHR TTC17 TTYH1 UBR4 USP1 VIL1 WEE1 WNT16 ZSCAN32
Column: EMS117977-supplement-Supplementary_Data2.xlsx-6235_preselected_GeneSets-Unnamed_596
Caption: run the final BubbleMap analysis, we used a total of 24 selected gene sets (**Supplementary Data 2**)

Genes (95): ALKBH5 ANGPTL8 ANK1 AP1G2 AP1S2 APCDD1L ARHGAP24 ARHGEF28 ASIC2 ATP6AP1 B3GNT5 BEX3 C11orf24 C1QTNF8 CBR3 CCDC102A CDKN1A CFB CHMP2B CLPTM1 CMTM3 COQ5 CRB3 DBR1 DDC DGKA DHODH EBNA1BP2 ENG GABARAPL1 GNMT H3C10 HCLS1 HMCN1 HSD17B7 IL17D IL1RAPL2 IMMT ISL1 KCNA2 KCNC1 KCNN4 KHDRBS1 KLC1 LSM4 MACROD2 MAGED1 MAPK14 MARVELD1 MMP11 MMP21 MYC MZB1 NEBL NR1H2 NR5A2 NTPCR NXT2 OR4D6 PAK3 PARK7 PDE2A PDE3A PGRMC2 PLEKHA2 POLR3A PPP1R1B PPP1R3F PPP3R2 PRKCZ PSMA2 PTGES RAB15 RAC2 RAVER2 RNF185 RPL10A RPS3 RUFY1 SEMA4A SGO2 SIRT2 SLC34A3 SLC7A6 SOX4 SPATA2 TACR3 TLL1 TLR3 TRAM1 TRIM37 TYMS UBE2B ZBTB3 ZNF431
Column: EMS117977-supplement-Supplementary_Data2.xlsx-6235_preselected_GeneSets-Unnamed_597
Caption: run the final BubbleMap analysis, we used a total of 24 selected gene sets (**Supplementary Data 2**)

Genes (96): ACAP3 AFG1L AHCTF1 AKR7A2 ARC ATP4A BAG4 C11orf24 CARD9 CASKIN1 CCR1 CHDH CLCN3 CLEC1B CLEC4E COPE COX6B2 DAPK3 DDIT4 DLL3 DMRTB1 DRD3 DSCAML1 EFNB3 EIF6 ELOA ELOVL6 FADD FGFBP1 FOSB GCG GPR52 GPRC5D HCN1 HIF1A HLA-E HOXA5 HPR HPSE HSPA5 HTR2C ICAM4 IL17F ITGA2B JAK3 KCNIP4 KCTD2 LAMC1 LDHA LHX2 LMBR1L MATK MMD MMP23B MOGS NDRG3 NDUFA7 NDUFS1 NFS1 NUP37 PDE3B PDE6G PHTF1 POLR2B PPM1M PSMC2 PSMD1 PTGS2 RAD52 RANBP2 RARA RNF43 RPA3 RSKR SAA1 SAE1 SFRP4 SLC25A16 SLC44A1 SLITRK2 SPNS3 SPRR2E SRXN1 STARD8 SUCLG2 THADA TICAM1 TIGD4 TNFSF8 TPCN1 TUBA1C UBE2B VIL1 VPS37D ZHX3 ZNF770
Column: EMS117977-supplement-Supplementary_Data2.xlsx-6235_preselected_GeneSets-Unnamed_598
Caption: run the final BubbleMap analysis, we used a total of 24 selected gene sets (**Supplementary Data 2**)

Genes (96): ABCA3 AGTR2 ALPK2 ARFGEF1 ARHGEF3 ATP6V1B2 ATP6V1C1 ATP6V1F ATXN2 CAMKV CD1C CD1D CDC42SE2 CDH18 CFL1 CLDN8 DCTN3 DIRAS1 DNM1 DPP3 EPRS1 FOXO3 FRMD4A GAK GGA2 GH1 GNG3 GPER1 HEG1 HIBADH HLA-DRA HOXA5 HSPB1 ICOS IDH3A IFNGR1 IL18 JAK3 L2HGDH LARP4 LMAN1 LPO MACROD2 MATR3 MBOAT1 METTL8 MMP24 MRPS15 MSC NAPB NDUFS8 NIPAL3 NR5A2 NUFIP1 OR2V1 PDE4B PEG3 PGAM5 PGLYRP1 PKD1 PPM1J PRPF40B PRRG1 PSMA1 PSMD10 RAI2 RFC3 RPL11 RTTN SEC14L1 SERPINA3 SLC25A24 SLC29A3 SLC33A1 SLC66A1 SLITRK4 SNX20 STOM TAB1 TCF12 TGFB2 TGFBI THBS1 TMEM126B TMEM50B TNF TOR1A TREX1 TRPC4 TSC22D3 UBE2J1 ULK1 USP30 ZFYVE9 ZNF652 ZP3
Column: EMS117977-supplement-Supplementary_Data2.xlsx-6235_preselected_GeneSets-Unnamed_599
Caption: run the final BubbleMap analysis, we used a total of 24 selected gene sets (**Supplementary Data 2**)

Genes (93): ABL1 ADA ADORA1 ARHGAP26 ATIC ATP13A4 C1QB CADM1 CBS CEMP1 CNOT4 CPA3 CRAT CRLS1 CXADR DDR1 DHRS7C DHX37 DLL1 DRD2 EARS2 FGF21 FKBP7 GABRG1 GAL GOLIM4 GTF2F1 GUCY1A2 HCAR1 HLA-DRB1 HMOX2 IFNL1 IGFBP5 IL19 IPO4 ITGB3BP KCNA1 KCNB1 KCTD17 KIN LETM1 MCC MDH1 MMP25 MRPS25 MTX2 MUC5AC NEFM NFKBIL1 NHP2 NPTX1 NTSR1 NUDT4 OTUB1 PABPC1 PDE4C PDGFRB PLEKHH3 PSMB3 PTPN22 RANBP3 RAP1A RAPGEF3 RBM18 RPA2 SAP30L SIN3A SLC30A4 SLC35F6 SLITRK2 SLITRK3 SLITRK6 SNX4 SON SPIRE2 SRP54 ST8SIA2 STRIP1 STX8 TEKT4 TLK1 TM6SF1 TNFRSF10C TNFRSF4 TOP1MT TSKU TTK TXN2 UBE2D1 VLDLR VTI1B ZNF436 ZNF503
Column: EMS117977-supplement-Supplementary_Data2.xlsx-6235_preselected_GeneSets-Unnamed_600
Caption: run the final BubbleMap analysis, we used a total of 24 selected gene sets (**Supplementary Data 2**)

Genes (97): ACO2 ADAMTS5 ANKMY2 ARFIP2 ARHGAP30 BMP1 CBX6 CEP43 CHUK CLASP1 CRLS1 CTSS CYFIP1 DNAJA3 DSP EXOSC5 EYA1 FABP1 FADD FAM50A FDX2 FERMT2 FTHL17 GNA15 HAND1 HDAC11 HLA-DRB4 HLA-F HOMER1 HOXA11 HOXD4 HS3ST4 IFNA14 IL1A INTS12 IRAK4 ITGAM ITGAV KCNA4 KIAA1217 KIFAP3 LYNX1 MCEMP1 MEFV MICU1 MMP26 MYL2 N4BP2L1 NELL2 NETO2 NPC2 OR52H1 OSBPL6 PCBD1 PCDH20 PCSK2 PDE4D PHLPP1 PLK4 PPP2R2A PSMA4 PSMG4 RABEPK RASL11B RDH14 ROBO1 S100A1 SAA1 SH2D5 SLC37A4 SLC9A1 SMAD4 SMYD2 SRF SSTR4 STAT1 STEAP2 SYDE1 SYT5 TAF15 TFRC TGFBR2 TIGD6 TMEM11 TMEM138 TMEM25 TRMT10A TRMT9B TRUB1 TSC22D1 UBAC2 UBE3A VSIG4 WASHC4 WASL ZC3HAV1 ZMYM6
Column: EMS117977-supplement-Supplementary_Data2.xlsx-6235_preselected_GeneSets-Unnamed_601
Caption: run the final BubbleMap analysis, we used a total of 24 selected gene sets (**Supplementary Data 2**)

Genes (96): ABCB1 ACSL4 ADCY3 AHSG AK1 AKT2 ANXA9 APOC2 ASB5 ATP1A2 ATXN1 BNIP3 BNIP3L C9orf40 CACNA1C CADM1 CCL4 CCNB2 CCND1 CD244 CDC123 CDH1 CORO1A CRACDL CSTA DEPTOR DNAJA1 EFNA1 EML2 FAM76B FDXACB1 FSTL3 GCH1 GFRA3 GSX1 HDGF HECA HES6 HIPK1 IDH1 IFNGR1 IL1B IL34 IMPDH1 KHDRBS1 LPAR1 LTAP1 LTC4S MAGOH MAP2K6 MCTP1 MMP27 MRPL35 MTMR10 MUC6 NBN NDUFB4 NOPCHAP1 NT5DC3 NUP93 OLR1 OTULIN PDE7A PDLIM4 PFKFB1 PKHD1 PPP1R16B PRLHR PTH1R RASA1 RASL10A RBKS RCAN2 SHTN1 SIX5 SLC11A1 SLC8A2 SPDL1 SPG21 SPHK2 SPTLC1 SREBF1 SRL STAR STK35 STX12 TGFB1 TMC7 TMEM147 TMEM255A TOMM5 TRAF2 UBE2E2 XBP1 YARS2 ZIC2
Column: EMS117977-supplement-Supplementary_Data2.xlsx-6235_preselected_GeneSets-Unnamed_602
Caption: run the final BubbleMap analysis, we used a total of 24 selected gene sets (**Supplementary Data 2**)

Genes (92): ACTN3 ACTN4 ADAM9 ADAMTS15 ADRA1B ADRA2A AP2S1 ARPC1B ASB4 ASPA ASPN ATP6V0A4 ATP6V1H BAK1 BMP2 BTN3A2 CAND2 CAV3 CD34 CD40 CHMP1B CIZ1 COL1A1 COX6A1 CREB3L2 CRNKL1 CTIF DEFB103B DMPK DOLK DYSF ECHS1 EFTUD2 EIF2S2 ENY2 GCK GPR87 HIF1AN HMGB1 HOXA2 IHO1 IL24 IL38 IMP3 IRGM ISLR ITGA11 ITIH4 JPT1 KXD1 KYNU LAMP5 LENG9 LGALS8 LNPEP LNPK LPCAT1 MAPK8IP1 MCU MDH2 MMP28 MYB NOS1 NRBF2 NTRK2 OR52E4 PARG PDE8A PELI1 PFDN1 PIGV RAB7B RCAN1 RCC1 REST REX1BD RFTN1 RPA3 SBF1 SLC25A51 SLC49A4 SLC5A2 SMARCC1 SUN2 TAGLN TCERG1 TWF2 UBALD1 UBE2D1 UBE2D3 XCL1 ZNRF1
Column: EMS117977-supplement-Supplementary_Data2.xlsx-6235_preselected_GeneSets-Unnamed_603
Caption: run the final BubbleMap analysis, we used a total of 24 selected gene sets (**Supplementary Data 2**)

Genes (92): AARD ADIPOQ ADIPOR2 AHNAK ALDH1A2 AMELX ANGPT2 AP1S2 APOBEC1 ARHGAP45 ARHGEF37 ATAD3A ATP1B2 ATP6V0A1 CALN1 CCL13 CDCA3 CEP55 CFL2 CHAC2 CHUK CLCN6 COCH CRY2 CSTF1 CYP4F12 DDIT3 DGKQ DMAC1 DPYS DRD3 ERBB2 FAM156B GABRG2 GLDC GPR21 GRIK2 GSS GSTK1 HAP1 IL36RN IQCH ITGB5 KIF13A KIF14 KIR3DL2 KLHDC8A KLHL14 LGALS1 LRP8 MMP3 MRPL40 MTCH2 MYO7B NDUFAF8 NPPC NUCB2 NUDT14 P4HA1 PDE1B PER1 PFKP PGS1 PLAG1 PMVK POLR3G PPM1L PRKD2 PROKR2 PSMA1 PUM3 RAB3GAP2 RELL1 ROBO1 RTL8C S100A14 SESN3 SIX6 SLC24A4 SLITRK2 SOX4 SPINK7 SPN TENT2 THOC5 TICAM1 TP53 UBQLN1 WHRN WIPF1 ZBTB16 ZNF500
Column: EMS117977-supplement-Supplementary_Data2.xlsx-6235_preselected_GeneSets-Unnamed_604
Caption: run the final BubbleMap analysis, we used a total of 24 selected gene sets (**Supplementary Data 2**)

Genes (92): ACAP3 AIFM1 AKAP6 ALB ANXA11 ATAD3B BDH1 BDNF BHLHE40 CDC42 CFAP45 CLSTN1 CNTFR CRCT1 CTSK CXCL3 CXCR5 DCN DDIT3 DDIT4 DLGAP5 DTD2 EBNA1BP2 EIF2AK4 ESRP2 EVPL FGF18 FGF23 FOXN3 FOXP2 GBP1 GNG3 GPR84 HDGF HNMT HSP90AA1 HSPB9 HSPD1 HSPG2 IFI16 IFI30 IKBIP IL36A JAML JMY LARGE1 MEFV MEP1A MFRP MLEC MMGT1 MMP19 MMP7 MPPED2 MUTYH MYLIP NBR1 OBSCN PARK7 PCDHB14 PHC1 PIM1 PITPNC1 PLAU PLEKHA7 PLXNB3 PPA1 PRIMPOL PRPF6 RAB21 RFTN1 RPS3 S100A14 SASH1 SCFD1 SCN1A SF1 SFI1 SHANK1 SLC46A1 SLC7A10 SNAP29 TEKT5 TIMP3 TP53AIP1 TPM4 TTPA TXNDC12 TXNRD2 WNT5A YARS1 ZW10
Column: EMS117977-supplement-Supplementary_Data2.xlsx-6235_preselected_GeneSets-Unnamed_605
Caption: run the final BubbleMap analysis, we used a total of 24 selected gene sets (**Supplementary Data 2**)

Genes (93): A2M ACTA1 AGPS APOE ARMCX2 ASPH ATP6V1C1 BAG1 BCL2L11 BPIFB3 C1orf35 CD8A CDH17 CETN2 CHMP5 COMMD3 CPD CRISPLD2 CYP4F2 DEK DKK1 DSG3 DUSP3 EGR1 FBXL14 FIS1 FKBP1B FXR2 GABRA1 GABRB1 GAS6 GGTLC1 GMPR2 GTF2F1 H1-0 H4C16 HAX1 HCFC1R1 HOXB3 HSPBP1 IBA57 IL18 IL37 KCNA3 KITLG KRTAP3-2 LEP MASP1 MELK METTL8 MMP8 MOAP1 MYBL2 NAT9 NCAM1 NEK5 NQO2 NREP PAM16 PAWR PDE6D PDGFRB PDPK1 PELP1 PIK3CG PLK1 RARA RBM8A RFX8 RPL36A RPP40 RTP1 SCN5A SEC23B SESN1 SESN2 SLC38A4 SMAD4 SNRPB SOCS1 SPATA18 SPON1 STX6 SYK TENT5A TMEM50A TMEM59 TPD52 TRPC3 UEVLD VSNL1 WIPF1 YWHAE
Column: EMS117977-supplement-Supplementary_Data2.xlsx-6235_preselected_GeneSets-Unnamed_606
Caption: run the final BubbleMap analysis, we used a total of 24 selected gene sets (**Supplementary Data 2**)

Genes (92): ABCA9 ABCB10 AKT1S1 ANGPT2 APOA1 ARHGEF38 BSN CCDC93 CCL8 CERS5 CFAP52 CFL1 CLCN3 CLN3 COX6A1 CREBL2 CSDC2 CYFIP2 DCTPP1 DDIAS DOK1 EHD2 EID2B EMP2 FBXO22 FOXQ1 GNA11 GOLM2 GPR65 GSTM4 H4C3 HHEX HNRNPH2 HYAL2 IL17RB IL23A IL36B JPH1 KMT2E LMX1B MET MMP9 MRPL32 MYL4 NLRX1 OBSL1 OR51D1 OXA1L P4HA1 PA2G4 PDGFRB PDYN POU2F1 PRM3 PRRT1 RAPGEF1 RARA RELB RFX4 RGS10 RLF RPL37 RRM2 RXRB SCNN1A SESN1 SGK1 SLC16A9 SLC22A7 SLC25A3 SLC38A3 SLITRK6 SOX10 SPTBN5 SRC ST7 STAT5B STRN4 SYT11 TAGLN3 TMPRSS11D TMX1 TNNI3K TOP3A TRAF3 TRIM38 UCN UNC13D UNCX UPF1 XPA XPO4
Column: EMS117977-supplement-Supplementary_Data2.xlsx-6235_preselected_GeneSets-Unnamed_607
Caption: run the final BubbleMap analysis, we used a total of 24 selected gene sets (**Supplementary Data 2**)

Paper: PMC7610367 (part 29 of 42)
